Source: Rummagene, which extracts columns of genes from supplementary tables. Genes are given as human symbols even where the study used another organism, and not in the table's order.

Genes (2204): AAR2, AARS2, AARSD1, AASDHPPT, AASS, AATF, ABCA5, ABCA8, ABCB1, ABCB7, ABCB8, ABCD1, ABCD3, ABCF2, ABCF3, ABHD11, ABHD12, ABHD13, ABHD17B, ABHD5, ABL1, ABLIM3, ACACA, ACADM, ACADVL, ACAP3, ACAT1, ACHE, ACLY, ACO1, ACOX1, ACP5, ACSL4, ACSS1, ACSS2, ACTL6B, ACTN4, ACTR3B, ACTR5, ADA, ADAM22, ADAMTSL2, ADAP1, ADAR, ADCY1, ADCY9, ADCYAP1R1, ADNP, AEBP1, AFAP1L1, AFG3L2, AGAP2, AGAP3, AGFG2, AGGF1, AGK, AGL, AGO1, AGO4, AGPAT3, AGTPBP1, AHCY, AHCYL2, AHDC1, AIFM1, AIMP2, AK1, AK3, AKAP8, AKAP9, AKR1B10, AKT1S1, AKT2, AKT3, ALDH1A1, ALDH3A2, ALG2, ALG9, ALKBH4, ALMS1, AMIGO1, AMOT, AMPD2, AMPH, ANGEL2, ANGPT2, ANGPTL2, ANGPTL4, ANKIB1, ANKMY2, ANKRD24, ANKRD27, ANKRD35, ANKRD44, ANKRD45, ANO8, ANP32B, ANXA1, ANXA6, AP1G1, AP1S1, AP1S2, AP2A1, AP2A2, AP5Z1, APBA1, APBA3, APC2, API5, APIP, APLP1, APMAP, APOO, APPBP2, APPL1, AQP1, ARAF, ARAP1, ARF4, ARF5, ARFGAP1, ARFGEF2, ARFRP1, ARHGAP21, ARHGAP26, ARHGAP35, ARHGAP6, ARHGAP9, ARHGEF10L, ARHGEF11, ARHGEF17, ARHGEF18, ARHGEF6, ARHGEF9, ARL13B, ARL3, ARL4A, ARL8A, ARMC10, ARMC6, ARMCX1, ARMCX2, ARMCX3, ARMCX4, ARMCX6, ARPC1B, ARPC5L, ARSD, ARSF, ASIC1, ASL, ASNS, ASPHD2, ASPN, ASTN1, ATG101, ATG4A, ATOX1, ATP11A, ATP11C, ATP13A2, ATP2B3, ATP2B4, ATP4A, ATP6AP1, ATP6AP2, ATP6V1B2, ATP7A, ATP9A, ATRNL1, ATRX, ATXN7L3B, AUH, AURKA, AUTS2, AVL9, AXL, AZGP1, B3GALT6, B4GALNT1, B4GALT3, B4GAT1, B9D2, BAG5, BAIAP2, BAX, BAZ1B, BBS9, BCAM, BCAP29, BCAP31, BCAR3, BCAS2, BCAS3, BCAT2, BCDIN3D, BCKDHA, BCKDHB, BCL2L1, BDH1, BEX4, BID, BLMH, BLTP3A, BLVRA, BMAL1, BMP1, BMP7, BMPER, BOLA1, BPNT1, BPTF, BRAF, BRAT1, BRD3, BRD4, BRD9, BRI3, BRPF1, BRWD1, BSDC1, BST2, BTBD2, BTF3L4, BUD31, BYSL, BZW2, C12orf57, C17orf75, C19orf12, C19orf47, C1GALT1C1, C1orf50, C2CD4C, C3orf38, C5orf15, C5orf24, C7orf57, C9orf72, CA11, CA14, CA4, CACNA1B, CACNA1E, CACNA2D1, CACNB1, CACNG7, CACTIN, CACYBP, CADM2, CADM4, CADPS2, CALD1, CALR, CALU, CAMK2A, CAMK2B, CAMK2G, CAMLG, CAMSAP3, CAND1, CANT1, CAPNS1, CAPRIN1, CAPRIN2, CAPZA2, CARD8, CARM1, CARS2, CASP1, CASP2, CAV1, CAV2, CBLL1, CBX2, CBX3, CBX5, CC2D1A, CCDC120, CCDC124, CCDC136, CCDC174, CCDC28B, CCDC43, CCDC47, CCDC51, CCDC61, CCDC97, CCM2, CCNL1, CCNT1, CCT2, CCT3, CCT6A, CD320, CD36, CD40, CD44, CD55, CD99L2, CDC16, CDC27, CDC34, CDC37, CDC37L1, CDC42BPA, CDC42EP5, CDCA7L, CDH4, CDH6, CDIPT, CDK12, CDK13, CDK14, CDK16, CDK4, CDK5, CDK5R2, CDK5RAP2, CDK6, CDK9, CDKL5, CDR2L, CDS2, CEBPA, CENPB, CEP120, CEP128, CEP131, CEP135, CEP250, CEP41, CEP89, CERS1, CERS4, CERS5, CHAF1A, CHCHD10, CHCHD2, CHD1L, CHD6, CHGB, CHM, CHML, CHMP1B, CHMP4B, CHRAC1, CHRDL1, CIRBP, CIZ1, CLASP2, CLC, CLCC1, CLCN2, CLCN4, CLCN5, CLCN6, CLEC2L, CLEC5A, CLIC2, CLINT1, CLIP2, CLIP3, CLK2, CLPP, CLPTM1, CLPTM1L, CLYBL, CMAS, CNN1, CNN2, CNNM2, CNOT2, CNOT3, CNOT4, CNOT8, CNPY2, CNPY4, CNST, CNTFR, CNTN2, CNTN4, CNTNAP2, COA7, COBL, COG5, COIL, COL1A2, COL20A1, COL28A1, COL4A1, COL5A3, COL6A1, COL6A2, COL9A3, COLEC12, COLGALT1, COLGALT2, COPG2, COPRS, COPS3, COX19, COX7A1, COXFA4, COXFA4L2, CP, CPM, CPNE1, CPNE6, CPSF4, CPSF6, CPT1A, CPT1C, CPTP, CPXM1, CRADD, CREB5, CRK, CRKL, CRNKL1, CRTC1, CRYZL1, CSE1L, CSNK1A1, CSNK2A1, CSPG5, CST3, CSTF1, CSTF2, CTDSP2, CTNNA3, CTNNBL1, CTPS1, CTPS2, CTSF, CTTNBP2, CUEDC1, CUL4B, CWF19L1, CYCS, CYP20A1, CYP4F11, CYP51A1, CYTH1, CYTH3, DAB2IP, DACT3, DAGLB, DBNL, DBT, DCAF6, DCP1A, DCUN1D1, DCUN1D5, DCX, DDT, DDX10, DDX19A, DDX27, DDX39A, DDX42, DDX46, DDX49, DDX59, DENND1A, DENND1C, DENND2A, DENND3, DENND4C, DET1, DFFA, DGKB, DGKH, DGKI, DHFR, DHPS, DHX29, DHX34, DHX35, DHX37, DHX9, DIAPH2, DIDO1, DIRAS1, DISC1, DIXDC1, DKC1, DLG1, DLG3, DLGAP4, DLGAP5, DLL3, DMAP1, DMD, DMTN, DNAAF5, DNAJB1, DNAJB5, DNAJB9, DNAJC2, DNAJC25, DNAJC5, DNAJC7, DNAJC8, DNASE2, DNM2, DNTTIP1, DOCK11, DOCK4, DOCK6, DOCK8, DOLPP1, DPH5, DPH7, DPP6, DPY19L1, DPY19L3, DR1, DSN1, DSTN, DSTYK, DTX3, DUS3L, DUS4L, DUSP12, DUSP23, DVL1, DVL2, DYNC1LI1, DYNC2I1, DYNLT3, DYRK1A, EAF1, EBP, ECH1, ECSIT, EDF1, EEF1A2, EEPD1, EFNB1, EFTUD2, EGFR, EHMT1, EIF1AX, EIF2AK1, EIF2B3, EIF2S2, EIF3B, EIF3D, EIF3M, EIF4B, EIF4H, EIF5, EIF5A2, EIF6, ELAC2, ELAVL1, ELAVL3, ELAVL4, ELFN1, ELFN2, ELN, ELP4, EMD, EMILIN2, EMILIN3, EML2, EMP3, ENDOG, ENG, ENO2, ENOSF1, ENPP4, ENSA, ENTPD2, ENTREP1, EPB41L1, EPDR1, EPG5, EPHB3, EPHB6, EPN1, EPS15L1, EPS8, ERBB2, ERC1, ERCC1, ERF, ERGIC1, ERGIC2, ERI3, ESF1, ESYT1, ESYT2, ETHE1, ETV1, EVI5, EXD2, EXOC1, EXOSC5, EZH2, F3, FAABTP, FABP3, FAF1, FAM114A2, FAM120C, FAM131B, FAM162A, FAM171A2, FAM20B, FAM20C, FAM221A, FAM32A, FAM3C, FAM50A, FAM91A1, FANCD2, FARP1, FBL, FBXL17, FBXO10, FBXO17, FBXO3, FBXO38, FBXO45, FBXW2, FBXW5, FCGBP, FCGRT, FDPS, FDX1, FECH, FEM1A, FEN1, FER, FERMT1, FERRY3, FGD1, FGFR1OP2, FGFR3, FH, FHIP2A, FHL1, FHL2, FHL3, FIP1L1, FIS1, FIZ1, FKBP11, FKBP14, FKBP1A, FKBP4, FKBP8, FKBP9, FKRP, FLAD1, FLNC, FLRT3, FMN2, FMR1, FOXJ3, FOXK1, FOXK2, FRMPD3, FRMPD4, FRRS1L, FRS2, FSCN1, FSD1, FSD1L, FTSJ1, FTSJ3, FUBP1, FUBP3, FUNDC2, FXR1, FXYD1, FZD1, G3BP1, G6PD, GABRA5, GADD45GIP1, GAL3ST4, GALNT10, GALNT11, GALT, GAPDH, GAPVD1, GARNL3, GARRE1, GAS1, GATAD1, GATAD2B, GCC2, GCDH, GDF15, GDI1, GDPD1, GDPD2, GFOD2, GFPT2, GFUS, GGCT, GGT5, GGT7, GIMAP4, GIMAP6, GINS1, GIPC1, GIPC3, GIT1, GIT2, GKAP1, GLA, GLCCI1, GLDC, GLIS3, GLMN, GLUD2, GMEB2, GMIP, GMPPA, GMPR, GNA11, GNA12, GNA14, GNAQ, GNAS, GNE, GNG11, GNG2, GNG4, GNG7, GNL1, GNL3L, GOLGA2, GOLGA4, GOLM1, GOLPH3, GON4L, GORAB, GOSR1, GP6, GPATCH1, GPATCH2, GPATCH4, GPC2, GPC5, GPCPD1, GPD1, GPI, GPKOW, GPM6B, GPNMB, GPR107, GPR108, GPR37, GPR84, GPRASP1, GPRASP2, GPSM1, GPX4, GRB10, GRIA3, GRIK3, GRIK5, GRIPAP1, GRWD1, GSK3A, GSPT2, GSS, GSTK1, GSTM3, GTF2F1, GTF2I, GTF3C4, GTF3C5, GUF1, GUSB, GYG2, GYS1, HABP4, HACL2, HAGH, HARS2, HBB, HBD, HBP1, HCCS, HCFC2, HDAC3, HDAC6, HDAC8, HDAC9, HDGF, HDHD3, HEATR6, HEBP1, HECW1, HELZ, HELZ2, HEPH, HGF, HGS, HIBADH, HIGD1A, HILPDA, HINT1, HIP1, HLCS, HLTF, HM13, HMBS, HMCES, HMG20A, HMG20B, HMGB3, HMGN2, HMGN5, HMOX2, HNRNPA2B1, HNRNPH2, HNRNPL, HNRNPM, HNRNPR, HNRNPUL1, HNRNPUL2, HOMER3, HOXB4, HP1BP3, HSD17B10, HSD17B4, HSDL1, HSDL2, HSPA12B, HSPA4, HSPBP1, HSPH1, HTATSF1, HTRA2, HUWE1, HYAL2, HYCC1, IARS2, ICA1, ID1, IFFO1, IFI30, IFITM3, IFRD1, IFT22, IFT52, IFT56, IGBP1, IGF1R, IGF2BP3, IGFBP3, IGFBP7, IGLON5, IGSF1, IGSF21, IKBKG, IKZF1, IL13RA2, IL1RAPL1, ILF3, IMPA2, ING3, INIP, INSR, INTS3, IPO11, IPO7, IPO9, IQCB1, IQCE, IRAK1, IRF2BP1, IRF2BP2, IRF5, IRF9, IRGQ, ISG20L2, ISYNA1, ITCH, ITFG2, ITGB8, ITPA, ITPKC, ITPR2, IVNS1ABP, JAG1, JAGN1, JAM2, JMJD6, JMY, JUN, KANK1, KANK2, KANK3, KANSL1, KATNIP, KBTBD2, KBTBD6, KBTBD7, KCNB1, KCND2, KCNJ6, KCNQ2, KCTD15, KCTD16, KCTD2, KCTD20, KCTD3, KCTD7, KDM1A, KDM5C, KDSR, KEAP1, KHSRP, KIAA1143, KIAA1549, KIAA1958, KICS2, KIF14, KIF16B, KIF18B, KIF26B, KIF2A, KIF2C, KIF3A, KIF3B, KIF4A, KIF5A, KIT, KLHDC10, KLHL11, KLHL12, KLHL13, KLHL22, KLHL26, KLHL42, KLHL7, KMT2B, KMT2C, KPNA2, KPNA6, KPNB1, KRI1, LAGE3, LAMC1, LAMP2, LAMP5, LANCL2, LANCL3, LAT2, LBR, LDLR, LENG1, LENG9, LETM1, LFNG, LHFPL3, LIG4, LIMK1, LIN7B, LIPG, LIX1L, LLPH, LMAN1, LMBRD2, LMNA, LMTK2, LONP1, LOXL2, LPCAT1, LPCAT3, LPGAT1, LPIN2, LRCH2, LRIG2, LRP8, LRRC17, LRRC20, LRRC25, LRRC40, LRRC45, LRRC47, LRRC4B, LRRC59, LRRC8B, LRRC8D, LRRFIP2, LRRN1, LRRTM2, LRSAM1, LRWD1, LSG1, LSM12, LSM14A, LSM14B, LSM5, LSM8, LTBP4, LYPLA1, LYPLA2, LYSMD1, LYST, LZIC, LZTS3, M6PR, MACF1, MACROD2, MAD1L1, MAD2L2, MAGED1, MAGED2, MAGI2, MAGI3, MALT1, MAN2A1, MANEAL, MAOB, MAP2K1, MAP2K2, MAP2K4, MAP2K6, MAP7D3, MAPK1, MAPK3, MAPK7, MAPK8IP3, MAPRE1, MARK1, MARK3, MAST3, MATN4, MATR3, MAVS, MBD3, MBLAC1, MBNL2, MBNL3, MCC, MCCC1, MCF2L2, MCM3AP, MCM7, MCTS1, MDH2, MDM4, MEA1, MEAF6, MED13, MED16, MED20, MED24, MED25, MEGF8, MEGF9, MEOX2, MEPCE, MEST, MET, METTL1, METTL16, METTL2B, MFN1, MGME1, MGRN1, MGST1, MID1, MID1IP1, MID2, MIDEAS, MIEN1, MIMS1, MKLN1, MKRN1, MKRN2, MLLT1, MLLT6, MOB3B, MOB3C, MOCS3, MORF4L2, MOSPD2, MPLKIP, MPPE1, MPPED2, MRGBP, MRI1, MRPL15, MRPL41, MRPS10, MRPS23, MSN, MSRB2, MSTO1, MTAP, MTCH1, MTCL2, MTM1, MTMR1, MTURN, MTX1, MX1, MXRA7, MYD88, MYDGF, MYG1, MYL6B, MYL9, MYO1C, MYO1F, MYO1G, MYO9A, MYO9B, MYT1, NAA40, NABP2, NACAD, NACC2, NAMPT, NANP, NAP1L4, NAPA, NAPB, NARF, NAT10, NAT14, NBEA, NBR1, NCAM2, NCAN, NCAPD3, NCAPG2, NCBP1, NCKAP1L, NCLN, NCOA3, NCOA5, NCS1, NCSTN, NDC1, NDP, NDRG3, NDUFA13, NDUFA3, NDUFAF2, NDUFAF5, NDUFB6, NDUFS2, NEDD4L, NELFCD, NELL2, NENF, NEU3, NFIA, NFIB, NFIC, NFIX, NGLY1, NHS, NID1, NKAP, NKRF, NKX2-2, NLE1, NLGN1, NLGN2, NLGN3, NLGN4X, NME1-NME2, NMNAT1, NMRK1, NMT1, NMT2, NNT, NOL11, NOL4L, NOL8, NOLC1, NOM1, NOP2, NOP56, NOSIP, NOTCH3, NOVA2, NPC1, NPEPL1, NPTX2, NPTXR, NPY, NR1H2, NR2C2AP, NR3C1, NRCAM, NSDHL, NSFL1C, NSL1, NSMF, NSRP1, NSUN5, NT5C1A, NT5C3A, NT5C3B, NTMT1, NTN1, NUB1, NUDCD1, NUDCD2, NUDCD3, NUDT1, NUDT10, NUDT12, NUDT19, NUFIP2, NUMA1, NUMBL, NUP107, NUP205, NUP62, NVL, NXPH1, NXT1, NYAP1, OCRL, ODF2, OGDH, OGFR, OGT, OLFM1, OLFM2, OLFML2B, OPA1, OPA3, OPHN1, OPLAH, ORC1, ORC5, OS9, OSBPL2, OSBPL3, OTUB1, OXSR1, P4HB, PA2G4, PABPC1L2A, PABPC4, PADI2, PAF1, PAFAH1B1, PAFAH1B3, PAICS, PAK2, PAK3, PAK4, PALM, PALM3, PAN2, PANK2, PARD6A, PARD6B, PARK7, PARL, PARP12, PARP16, PARP2, PARS2, PATL1, PAWR, PBDC1, PBX1, PCDH1, PCDHB16, PCGF2, PCIF1, PCLO, PCMTD2, PCNA, PCNT, PCOLCE, PCSK2, PCYT2, PDAP1, PDCD2L, PDCD5, PDCL, PDE1C, PDE2A, PDE4A, PDGFA, PDGFRA, PDIA4, PDK3, PDPN, PDYN, PDZD2, PDZD4, PDZRN3, PEF1, PEG10, PEG3, PEPD, PET100, PET117, PEX11B, PEX14, PEX26, PEX5, PFDN1, PFDN2, PFDN4, PFN1, PFN2, PGAM1, PGAM2, PGBD5, PGD, PGK1, PGM1, PGM5, PGP, PGPEP1, PGRMC1, PGS1, PHACTR4, PHAX, PHF14, PHF2, PHF23, PHF6, PHGDH, PHKA1, PHKG1, PHLDA3, PHRF1, PHYHIP, PI4KB, PIAS4, PIGN, PIGU, PIK3C2B, PIK3CA, PIN1, PIN4, PIP4K2B, PIP4K2C, PIP5K1A, PIP5K1C, PIR, PITPNM1, PJA1, PKIG, PLAA, PLAUR, PLCB1, PLCB4, PLCD3, PLCG1, PLD3, PLEKHA3, PLEKHA4, PLEKHA5, PLEKHA6, PLEKHA8, PLEKHF1, PLEKHF2, PLEKHG2, PLEKHO1, PLIN3, PLIN4, PLP1, PLP2, PLS3, PLTP, PLVAP, PLXDC1, PLXNA2, PLXNA3, PLXNA4, PMF1, PMS2, PNCK, PNKP, PNMA1, PNOC, PNPLA8, PODXL, PODXL2, POFUT1, POGK, POLA1, POLD2, POLD3, POLR1F, POLR1G, POLR2B, POLR2E, POLR3F, POLRMT, POM121C, POMGNT1, POMT1, PON2, POP4, POP7, POR, PORCN, POT1, PPA1, PPAT, PPCS, PPFIA4, PPFIBP2, PPIA, PPIH, PPIL1, PPM1B, PPM1F, PPP1R12B, PPP1R12C, PPP1R13L, PPP1R16B, PPP1R2, PPP1R35, PPP1R3D, PPP1R8, PPP1R9A, PPP2R2D, PPP4R4, PPP5C, PRAF2, PRAM1, PRDX2, PRDX4, PREX1, PRICKLE3, PRKAR1B, PRKAR2B, PRKCA, PRKCD, PRKCG, PRKCI, PRKCSH, PRKD2, PRKRIP1, PRMT1, PRNP, PROCR, PROX1, PRPF18, PRPF19, PRPF3, PRPF31, PRPF38B, PRPF6, PRPS2, PRR12, PRRC1, PRRT2, PRUNE2, PSAT1, PSIP1, PSMD10, PSMD12, PSMD5, PSME1, PSME2, PSMF1, PSMG1, PSMG3, PSPH, PTBP1, PTBP2, PTBP3, PTGDS, PTGES2, PTGES3, PTMS, PTN, PTOV1, PTPDC1, PTPN1, PTPN12, PTPN2, PTPRA, PTPRG, PTPRN2, PTPRS, PTPRT, PTPRZ1, PTS, PTTG1IP, PUM1, PURB, PUS7, PVR, PXMP4, PYGB, PYROXD1, QNG1, QTRT1, R3HDM2, RAB11FIP2, RAB13, RAB14, RAB15, RAB22A, RAB30, RAB33A, RAB37, RAB39B, RAB3A, RAB3GAP1, RAB3GAP2, RAB3IP, RAB5A, RAB5C, RAB7A, RAB8A, RAB8B, RAB9A, RAB9B, RABEP1, RABEPK, RABGAP1, RABGAP1L, RABIF, RABL6, RACGAP1, RAD18, RAD23A, RAD23B, RAD9A, RADIL, RAE1, RAF1, RALGAPA2, RALGAPB, RALGPS1, RALY, RANBP3, RANBP6, RAP1B, RAP1GAP, RARRES2, RASA1, RASA4, RASAL2, RASAL3, RASIP1, RASSF2, RASSF8, RAVER1, RB1CC1, RBAK, RBBP4, RBBP5, RBBP7, RBBP9, RBCK1, RBM10, RBM12, RBM22, RBM3, RBM33, RBM38, RBM39, RBM42, RBM48, RBM6, RBSN, RCC2, RCOR3, RDH13, REEP6, RENBP, REPIN1, REPS2, RER1, RETN, RFC2, RFC3, RFK, RFX2, RFX3, RFX5, RFXANK, RGN, RHBDD1, RHBDD2, RHBDF1, RHEB, RHOA, RHOU, RHPN2, RIMOC1, RIN2, RIOK3, RLF, RLIM, RMI1, RNASEH2A, RND2, RNF11, RNF113A, RNF114, RNF14, RNF20, RNF216, RNF41, RNF5, RNMT, RP2, RP9, RPA2, RPAP3, RPN2, RPRD1B, RPS13, RPS16, RPS6KA3, RPS6KB1, RRBP1, RRP8, RSBN1, RSBN1L, RTCA, RUNDC1, RUNDC3B, RUNX1, RUSC1, S100A13, S100PBP, S1PR2, SAAL1, SAE1, SAFB, SAFB2, SAMD4B, SAMD9, SAMD9L, SAP30BP, SAPCD2, SAR1B, SARS2, SAXO6, SBDS, SC5D, SCAF4, SCAMP1, SCARF2, SCCPDH, SCFD2, SCG2, SCML2, SCRN1, SDHB, SDK1, SEC24A, SEC61G, SEC62, SEMA3A, SEMA3C, SERINC3, SERPINB8, SERPINE1, SESN3, SF3A2, SF3A3, SFPQ, SFRP4, SGCE, SGTA, SH2B2, SH3BGRL, SH3BP5L, SH3GL1, SH3GL2, SH3GLB2, SHANK1, SHC1, SHC2, SHC3, SHISA4, SHMT2, SHROOM4, SIGLEC1, SIKE1, SIN3B, SIPA1L3, SIRAL1, SIRPA, SKA3, SLC12A5, SLC12A7, SLC16A7, SLC17A7, SLC1A1, SLC1A5, SLC20A2, SLC22A17, SLC23A2, SLC25A13, SLC25A14, SLC25A22, SLC25A23, SLC25A40, SLC25A42, SLC25A5, SLC25A53, SLC26A6, SLC27A1, SLC27A3, SLC30A9, SLC32A1, SLC35E1, SLC43A2, SLC44A1, SLC44A2, SLC4A2, SLC67A1, SLC6A9, SLC7A10, SLC8A2, SLC9A6, SLC9A7, SLITRK2, SLU7, SMAD5, SMARCA1, SMARCA2, SMARCA4, SMARCC2, SMARCD1, SMARCD3, SMC2, SMCHD1, SMG5, SMG7, SMG8, SMIM15, SMOX, SMS, SMUG1, SMURF2, SMYD2, SNAP25, SNAP29, SND1, SNPH, SNRNP40, SNRNP70, SNRPA, SNRPB2, SNRPE, SNTA1, SNX10, SNX11, SNX12, SNX13, SNX19, SNX2, SNX21, SNX3, SNX8, SOD1, SOX2, SP110, SP4, SPAG1, SPAG5, SPAG9, SPATA2, SPC24, SPCS2, SPECC1, SPHK2, SPIN1, SPIRE1, SPOCK1, SPRED3, SPTAN1, SPTLC1, SRA1, SRC, SRCIN1, SRD5A3, SREK1, SRFBP1, SRGAP3, SRI, SRP72, SRPK1, SRPK2, SRPX, SRRT, SRSF1, SRSF4, SRSF6, SRXN1, SS18L1, SSBP1, SSBP4, SSNA1, SSRP1, ST7, STAC2, STAMBP, STARD3NL, STAT3, STAU1, STEAP2, STIP1, STK17A, STK24, STK32A, STK4, STMN1, STMN3, STRAP, STRBP, STRIP2, STRN4, STX16, STX17, STX1A, STX5, STX8, STXBP1, STXBP2, SUB1, SUGCT, SUGP1, SUGP2, SULF2, SUMF2, SUMO3, SUN1, SUOX, SUPT16H, SUPT20H, SUPT5H, SURF1, SV2A, SV2B, SYAP1, SYDE1, SYMPK, SYN1, SYNM, SYNRG, SYP, SYPL1, SYT13, TAB3, TAC1, TADA1, TAF15, TAF4, TAF7, TAF8, TANK, TAOK1, TAPBPL, TARDBP, TASP1, TATDN2, TAX1BP3, TBC1D13, TBC1D15, TBC1D17, TBC1D20, TBC1D5, TBC1D8B, TBCB, TBL1X, TBL1XR1, TBL2, TCAF1, TCAF2, TCEA1, TCEA2, TCEAL1, TCEAL4, TCEAL7, TCEANC2, TCF3, TDP1, TDRD7, TDRKH, TECPR1, TECR, TENM1, TEX30, TFE3, TGFB1, TGFB2, THNSL1, THOC2, THOP1, THSD7A, TIMELESS, TIMM17B, TIMM21, TIMM44, TIMM50, TIMM8A, TIMM8B, TIMMDC1, TIPRL, TK1, TLE2, TLK2, TM9SF1, TM9SF4, TMA7, TMBIM6, TMCC1, TMED1, TMEM115, TMEM120A, TMEM147, TMEM161A, TMEM165, TMEM168, TMEM176B, TMEM178B, TMEM205, TMEM209, TMEM229A, TMEM230, TMEM240, TMEM248, TMEM259, TMEM97, TMLHE, TMSB4X, TMUB1, TMX3, TMX4, TNFAIP1, TNFRSF1A, TNIK, TNN, TNPO1, TNPO2, TNPO3, TNRC18, TNRC6C, TNS3, TOM1L1, TOMM34, TOMM40, TOP1, TOP2A, TOR1A, TOR1AIP1, TOR1B, TOX2, TP53RK, TPI1, TPK1, TPM4, TPMT, TPP2, TPRG1L, TPST1, TPX2, TRA2A, TRAF5, TRIL, TRIM22, TRIM24, TRIM28, TRIM3, TRIM32, TRIM33, TRIM37, TRIM4, TRIM46, TRIM56, TRIP10, TRIP13, TRIP6, TRMT1, TRMT6, TRNT1, TRPM4, TRRAP, TRUB1, TSC1, TSC2, TSC22D2, TSC22D4, TSEN34, TSFM, TSPAN13, TSPAN31, TSPAN33, TSPAN6, TSPAN7, TSR2, TSTD2, TTC1, TTC17, TTC19, TTC3, TTC39B, TTI1, TTLL1, TTYH1, TTYH3, TUBGCP3, TULP3, TVP23B, TXLNA, TXLNG, TXNDC15, TXNRD1, TYK2, TYW1, U2AF2, UBA1, UBA2, UBAP1, UBE2C, UBE2E1, UBE2E2, UBE2G1, UBE2H, UBE2J2, UBE2L3, UBE2L6, UBE2M, UBE2O, UBE2Q1, UBE2Z, UBE3C, UBE4A, UBE4B, UBL4A, UBN2, UBQLN2, UBQLN4, UBTF, UBXN6, UCHL5, UFC1, UHRF1, UHRF2, UNC119, UNC13A, UNC5A, UNK, UPF3B, UPP1, UPRT, UQCRH, URGCP, URI1, URM1, USF1, USF2, USP11, USP13, USP14, USP15, USP16, USP24, USP28, USP32, USP48, USP5, USP9X, VAPA, VAPB, VAT1, VAV1, VDAC3, VGF, VLDLR, VMA21, VPS13A, VPS13D, VPS4A, VPS4B, VPS72, VRK1, VRK3, VSTM2A, VTI1A, WDR13, WDR18, WDR37, WDR44, WDR45, WDR45B, WDR5, WDR62, WDR83, WDR89, WDR91, WDTC1, WEE1, WIPF2, WIPF3, WIPI2, WIZ, WNK1, WNK3, WWC3, XIAP, XIRP1, XRCC1, XRCC3, XRCC4, XRN2, YBX1, YBX3, YEATS4, YIPF1, YIPF5, YIPF6, YJU2B, YKT6, YTHDF1, YTHDF2, YWHAB, YWHAE, YWHAG, YWHAQ, YY1, ZBTB18, ZBTB33, ZBTB35, ZC3H10, ZC3H11A, ZC3H4, ZC3HAV1, ZC3HAV1L, ZC4H2, ZCCHC17, ZCCHC3, ZDHHC4, ZER1, ZFAND3, ZFC3H1, ZFP37, ZFP64, ZFP91, ZFR, ZFYVE9, ZGPAT, ZHX1, ZHX3, ZKSCAN1, ZMYM2, ZMYM3, ZMYM4, ZMYND8, ZNF100, ZNF146, ZNF185, ZNF219, ZNF277, ZNF3, ZNF302, ZNF331, ZNF358, ZNF362, ZNF428, ZNF446, ZNF460, ZNF462, ZNF512B, ZNF516, ZNF526, ZNF579, ZNF580, ZNF581, ZNF618, ZNF639, ZNF649, ZNF655, ZNF687, ZNF711, ZNF713, ZNF738, ZNF773, ZNF776, ZNF787, ZNF8, ZNF853, ZNFX1, ZNRF2, ZRSR2, ZSCAN18, ZSCAN21, ZW10, ZYG11B
Column: 43018_2022_510_MOESM2_ESM.xlsx-Tab_16_-_Supplementary_Table_2f-Supplementary_Table_2_Multiomics_data_analysis_of_the_four_functional_subtypes_of_CPTAC-GBM
Caption: activities as general features for BRCA categorization (Extended Data Fig. 8a,b and Supplementary Tables **1f,g**)  Supplementary Tables 1–12

Genes (46): ANGPTL4, AP5Z1, ARHGAP9, ASL, BRI3, CALD1, CALU, CAPZA2, CAV2, CLEC5A, CLIC2, COL1A2, COLGALT1, CPM, DBNL, DENND1C, ETHE1, FCGBP, GIMAP4, GLA, GMIP, HGF, IFI30, IGFBP7, LRRC25, MET, MYO1F, MYO1G, NAMPT, PCOLCE, PLIN3, PRAM1, PTPN12, RASAL3, RENBP, RIOK3, SERPINE1, SHC1, STXBP2, TCAF2, TGFB1, TMEM115, TMUB1, TPST1, TRIP10, VAV1
Column: 43018_2022_510_MOESM2_ESM.xlsx-Tab_17_-_Supplementary_Table_2g-Supplementary_Table_2_Multiomics_data_analysis_of_the_four_functional_subtypes_of_CPTAC-GBM
Caption: activities as general features for BRCA categorization (Extended Data Fig. 8a,b and Supplementary Tables **1f,g**)  Supplementary Tables 1–12

Genes (77): AASDHPPT, ACAD8, AMER2, AMIGO1, ANK3, ANKRD16, ARHGAP21, ARHGAP32, ARHGEF12, ASRGL1, ATP6V1G2, BACE1, BSCL2, CAB39L, CADM1, CNNM2, CPEB3, CPNE6, DAGLA, DDR1, DHTKD1, DIP2C, DLG2, EDNRB, FAM168A, FAM171A1, FEZ1, FRY, GLUD1, GPC5, GRIA4, HMGB1, INPP5J, KBTBD6, KBTBD7, LGI1, LRRC20, LRRTM3, MAGI3, MAP6, ME3, MSANTD4, MTFR1L, NBEA, NCAM1, NDRG2, NF1, NFIB, NPAS3, NRXN2, NTM, OPCML, PCDH17, PCDH9, PDXP, RAB30, RAB6A, RNF121, RSF1, RTN3, SALL2, SC5D, SHANK2, SIK3, SLC22A17, SLC39A12, SUCLA2, TDRP, THYN1, TMEM151A, TMEM25, TSC22D1, TXNDC16, USP54, VPS26B, WASF3, ZNF365
Column: 43018_2022_510_MOESM2_ESM.xlsx-Tab_17_-_Supplementary_Table_2g-Unnamed_10
Caption: activities as general features for BRCA categorization (Extended Data Fig. 8a,b and Supplementary Tables **1f,g**)  Supplementary Tables 1–12

Genes (35): AGK, AIMP2, AKAP9, ARMC10, ASL, B9D2, C7orf57, CAV1, CAV2, CYCS, DUS4L, ESYT2, GIPC3, HIBADH, IFT22, IFT56, MRRF, ORC5, PARD6B, POLR1F, PROCR, PURB, SLC25A40, SSBP1, SYPL1, TASP1, TCAF2, TMEM120A, TP53RK, TSC22D4, TVP23B, TYW1, UBE2H, UBE4A, ZNF655
Column: 43018_2022_510_MOESM2_ESM.xlsx-Tab_18_-_Supplementary_Table_2h-Supplementary_Table_2_Multiomics_data_analysis_of_the_four_functional_subtypes_of_CPTAC-GBM
Caption: activities as general features for BRCA categorization (Extended Data Fig. 8a,b and Supplementary Tables **1f,g**)  Supplementary Tables 1–12

Genes (119): AARSD1, ACAP3, ACTR1A, AGTPBP1, ANK3, AP2B1, APBA1, ARHGAP23, ASS1, BCR, CAMK1D, CAMSAP1, CDC42BPB, CDC42EP1, CEP78, CERK, CLCN6, CNP, CNTNAP1, CPEB3, CPNE2, CRTAC1, CTPS1, CUEDC2, DESI1, DGCR8, DIP2C, DLG3, DLG5, DLGAP1, DNAJC7, DNAL4, DNM1, DUSP3, DYNC1H1, ENAH, EPHA7, EPHB2, FBXL20, FLOT2, FNBP1L, FRMD4A, GALNT16, GGA1, GIT1, GNAZ, GPSM1, HECA, INPP5A, KAZN, KCNAB2, KCNMA1, KIAA0930, KIF2C, LIG3, LRRTM3, LRSAM1, ME2, MFN2, MICAL3, MIEF1, MTCL3, MVB12B, NASP, NCAPH2, NCS1, NEDD4L, NEFH, NOTCH1, NTNG2, NUP50, PACS2, PARD6A, PARP1, PARP2, PDXP, PGD, PIP4K2B, PISD, PITPNB, PLA2G6, PMM1, PNMA1, POLDIP3, PPP2R2D, PPP6R2, PSMD11, RAB33A, RABGGTA, RAP1GAP, RAPGEF1, RERE, RHOT1, SARM1, SBF1, SDC3, SEC61A2, SEZ6L, SH3GLB2, SH3PXD2A, SHROOM2, SLC45A1, SRCIN1, STARD3, STMN1, STXBP1, SYNGR1, TAB1, TCP11L1, TMEM184B, TNRC6B, TOM1, TRAPPC6B, TUBB, UBE4B, VASH1, VLDLR, YWHAH, ZC3H7B
Column: 43018_2022_510_MOESM2_ESM.xlsx-Tab_18_-_Supplementary_Table_2h-Unnamed_10
Caption: activities as general features for BRCA categorization (Extended Data Fig. 8a,b and Supplementary Tables **1f,g**)  Supplementary Tables 1–12

Genes (123): ABCA5, ABCB1, ACTL6B, ADAM22, ADCY1, AGAP2, AKT3, AMPH, AP2A1, ARFGEF2, ARHGAP35, ARHGEF9, ATP4A, ATP9A, CA11, CACNA1B, CADPS2, CAMK2B, CDKL5, CHGB, CLCN2, CLCN4, CLEC2L, CLIP3, CNTFR, CNTNAP2, COXFA4, DGKB, DIRAS1, DMD, DNAJC5, DPP6, EPB41L1, EPHB6, FH, GARNL3, GDI1, GNG4, GPM6B, GRIA3, HECW1, HMOX2, IL1RAPL1, KIAA1549, KIF3A, LAMP5, LANCL2, LETM1, LPGAT1, LRRC4, LYSMD1, LZTS3, MACROD2, MAST3, MCF2L2, MTCH1, NAPB, NDRG3, NSMF, NXPH1, NYAP1, OGDH, PABPC1L2A, PAK3, PCLO, PCSK2, PDE2A, PDYN, PDZD4, PGBD5, PHKA1, PHYHIP, PIK3CA, PIN1, PIP5K1C, PLCB1, PLEKHA6, PLXNA4, PPFIA4, PPP1R12B, PPP1R16B, PPP5C, PRKAR1B, PRKCG, PRNP, PTPRN2, PTPRT, RAB22A, RAB3A, RAB9B, RALGPS1, RANBP6, RUNDC3B, SCCPDH, SERINC3, SHANK1, SIRPA, SLC12A5, SLC17A7, SLC23A2, SLC25A23, SLC8A2, SNAP25, SNPH, SNTA1, SPTAN1, STMN3, STX1A, STXBP1, SUOX, SYN1, SYP, TAC1, TMEM178B, TMX4, TSPAN33, TSPAN7, UNC13A, UQCRH, VDAC3, VSTM2A, YWHAG, ZER1
Column: 43018_2022_510_MOESM2_ESM.xlsx-Tab_19_-_Supplementary_Table_2i-Supplementary_Table_2_Multiomics_data_analysis_of_the_four_functional_subtypes_of_CPTAC-GBM
Caption: activities as general features for BRCA categorization (Extended Data Fig. 8a,b and Supplementary Tables **1f,g**)  Supplementary Tables 1–12

Genes (55): ANG, APOBEC3C, ARHGAP17, BBX, C14orf119, CASP7, CCDC117, CCNL1, CELF1, CHEK2, CHST2, CLIC4, CLN5, CMSS1, CPOX, DDX21, EEF2K, EEFSEC, EIF4A1, GABPB1, HDAC1, HIRA, HMCES, IMPA2, ISY1, KIN, LRCH3, MCM2, MCMBP, NFKB2, NOC3L, NPM3, NRP1, OTULIN, P4HA1, PAK2, PARP4, PDLIM1, PIBF1, PROS1, PSME2, R3HCC1L, RCOR1, RFC4, SEC23IP, SHPK, SNX6, TMEM263, TRIM16, TTC4, UBXN7, WDR53, XXYLT1, ZBTB1, ZNF622
Column: 43018_2022_510_MOESM2_ESM.xlsx-Tab_19_-_Supplementary_Table_2i-Unnamed_10
Caption: activities as general features for BRCA categorization (Extended Data Fig. 8a,b and Supplementary Tables **1f,g**)  Supplementary Tables 1–12

Genes (348): ADNP, AGAP3, AGO1, AGO4, AKAP8, AKT2, ALKBH4, APC2, ARHGAP35, ARL4A, ARMC6, BAG5, BAZ1B, BCAS2, BPTF, BSDC1, BTBD2, BTF3L4, BZW2, C19orf47, CACNG7, CACTIN, CACYBP, CASP2, CBLL1, CBX2, CBX3, CCDC124, CCDC28B, CCDC97, CDC34, CDCA7L, CDH4, CDK13, CDK6, CEP41, CHD6, CIRBP, CIZ1, CLCN6, CLIP2, CNOT3, CNOT4, COA7, COL9A3, COPG2, CREB5, CRNKL1, CRTC1, CSE1L, CSNK2A1, CSTF1, CTNNBL1, CTPS1, DDX19A, DDX27, DENND2A, DFFA, DGKB, DHPS, DHX9, DIDO1, DIRAS1, DLGAP4, DLL3, DNAJC2, DNAJC8, DNTTIP1, DOCK6, DPP6, DR1, DUS3L, DVL2, EEF1A2, EEPD1, EFTUD2, EGFR, EHMT1, ELAVL1, ELAVL3, EMILIN3, ERF, ESF1, ETV1, EZH2, FAF1, FAM131B, FAM32A, FAM3C, FANCD2, FBL, FBXO17, FIZ1, FOXJ3, FOXK2, FSCN1, FSD1, GATAD1, GDPD1, GINS1, GLCCI1, GMEB2, GPATCH1, GPC2, GPSM1, GTF2I, HDAC9, HEATR6, HIP1, HMG20B, HNRNPA2B1, HNRNPL, HNRNPM, HNRNPR, HNRNPUL1, HSPBP1, IGF2BP3, ILF3, ING3, IRF2BP1, IRGQ, JAG1, KANSL1, KCND2, KCTD15, KDM1A, KEAP1, KHSRP, KIAA1549, KIF18B, KIF2C, KLHL7, KMT2C, KRI1, LENG1, LFNG, LRRC40, LRRC4B, LSM14A, LSM14B, LSM5, LSM8, LZIC, MAD2L2, MANEAL, MAPK7, MAPRE1, MBD3, MCM7, MDM4, MEAF6, MED25, METTL2B, MKRN1, MLLT6, MPLKIP, MRGBP, MTCL2, MYT1, NCAPG2, NCOA5, NDC1, NELFCD, NFIA, NKX2-2, NMNAT1, NOL4L, NOM1, NOP56, NOSIP, NR2C2AP, NSL1, NSRP1, NUDT1, NUP205, NXPH1, OPHN1, ORC1, ORC5, PAF1, PAFAH1B3, PAK4, PALM3, PCGF2, PCIF1, PCMTD2, PCNA, PDCD2L, PDCL, PDGFA, PET100, PET117, PHF14, PHF2, PIAS4, PIGU, PIK3C2B, PLCG1, PLEKHA8, PMS2, POGK, POLR3F, POP7, PPIA, PPIH, PPP1R8, PPP5C, PRMT1, PRPF31, PRPF38B, PRPF6, PRR12, PTBP2, PTN, PTOV1, PTPRZ1, PUM1, PUS7, RABGAP1, RACGAP1, RALY, RANBP3, RAVER1, RBAK, RBBP4, RBBP9, RBM12, RBM33, RBM39, RBM42, RBM48, REPIN1, RFC2, RLF, RNASEH2A, RNF114, RNF216, RP9, RPA2, RPRD1B, RSBN1, RSBN1L, SAAL1, SAE1, SAFB, SAPCD2, SF3A3, SFPQ, SGTA, SIN3B, SIPA1L3, SMARCA4, SMARCD3, SMC2, SNRNP40, SNRNP70, SNRPA, SNRPB2, SP4, SPAG5, SPC24, SPECC1, SPIN1, SRPK2, SRRT, SRSF1, SRSF4, SRSF6, SSBP4, STMN1, STRN4, SUGP1, SUGP2, SUN1, SYMPK, TADA1, TAF4, TARDBP, TBCB, TCAF1, TCEA2, TCF3, THOP1, THSD7A, TIMM44, TLK2, TMEM97, TNRC18, TOP1, TOP2A, TRA2A, TRIM24, TRIM28, TRIM33, TRIP13, TRMT1, TRMT6, TRRAP, TSEN34, TSTD2, U2AF2, UBA2, UBE2C, UBN2, UHRF1, UNK, USF2, USP48, VPS72, WIZ, XRCC1, XRCC3, XRN2, YBX1, YJU2B, YTHDF1, YTHDF2, ZC3H4, ZC4H2, ZCCHC17, ZCCHC3, ZFP64, ZGPAT, ZHX3, ZKSCAN1, ZMYM4, ZMYND8, ZNF100, ZNF146, ZNF277, ZNF3, ZNF302, ZNF358, ZNF428, ZNF446, ZNF460, ZNF462, ZNF579, ZNF580, ZNF649, ZNF711, ZNF713, ZNF738, ZNF773, ZNF776, ZNF8, ZNF853, ZSCAN21
Column: 43018_2022_510_MOESM2_ESM.xlsx-Tab_20_-_Supplementary_Table_2j-Supplementary_Table_2_Multiomics_data_analysis_of_the_four_functional_subtypes_of_CPTAC-GBM
Caption: activities as general features for BRCA categorization (Extended Data Fig. 8a,b and Supplementary Tables **1f,g**)  Supplementary Tables 1–12

Genes (164): AIFM2, AKR1C1, AKR1C3, ALDOA, ALOX5, ANKRD22, ANO6, ANXA11, ANXA7, APBB1IP, APRT, ARHGAP22, ARID5B, B4GALT1, BCKDK, BICC1, BLOC1S2, C1R, C1RL, C9orf72, CALHM2, CASP7, CCNDBP1, CCPG1, CD109, CD274, CD276, CDIPT, CDKN2A, CHMP5, CHUK, CLTA, CORO1A, CRYBB1, CXCL12, CYLD, DHX32, DNAJB12, DNAJC1, DNAJC3, DPCD, ECHS1, EHD4, EIF2AK4, ENTPD1, ETFB, FAM53B, FAS, FBXO10, FHIP2A, FSIP1, GALT, GAS6, GDI2, GGA2, GHITM, GSN, GSTO1, HINT2, HKDC1, HPS6, IFNGR1, IFT74, IGF2R, IGSF6, ITGAM, ITGAX, ITGB1, JAK2, KIAA0930, KIF1C, KLHL9, LIPA, LPCAT2, LTBP2, MAN1A1, MAPK3, MGMT, MGP, MLKL, MPPE1, MSRB2, MTAP, MVP, MYH9, MYO1E, MYOF, NAGA, NFKB2, NRBF2, OPTN, PALD1, PAPSS2, PARVA, PBLD, PDIA3, PDLIM1, PFKFB3, PI4K2A, PIK3AP1, PIP4K2A, PIP4K2C, PITRM1, PKM, PLEKHA7, PLIN2, PLXDC2, PRAM1, PRDX3, PRF1, PRKCQ, PSAP, PTER, PTPN2, PTPRK, PYROXD2, R3HCC1L, RAB27A, RASSF4, RGP1, RGS10, RHOG, RNH1, RNLS, RSU1, SCARF1, SEC23IP, SESN1, SHB, SHOC2, SIGMAR1, SLC17A5, SLC43A2, SLK, SMPD2, SMPDL3A, SNCG, SNX9, SOD2, SPOCK2, SPRED1, STAMBPL1, STARD13, STX3, SURF1, SVIL, SYNE1, TLN1, TMC7, TMEM109, TRIM21, TSPAN14, TSPO, TTC39B, UBTD1, UNC5B, UROS, UTRN, VCP, VIM, VPS26A, VPS39, WDFY4, ZDHHC5
Column: 43018_2022_510_MOESM2_ESM.xlsx-Tab_20_-_Supplementary_Table_2j-Unnamed_10
Caption: activities as general features for BRCA categorization (Extended Data Fig. 8a,b and Supplementary Tables **1f,g**)  Supplementary Tables 1–12

Paper: PMC9970878 (part 2 of 7)
